Paper: PMC9878452
Source: Rummagene, which extracts columns of genes from supplementary tables. Genes are given as human symbols even where the study used another organism, and not in the table's order.

Column: DataSheet1.CSV--node_name; Table9.XLSX-cytoHubba_reslut-node_name
Caption: Click here for additional data file
Genes (156): COL4A5, OGDHL, VDR, SHC1, ITGA5, FECH, C3, PFN2, ACADM, PROS1, KNG1, KIT, IL4R, SCNN1A, SIRPA, ACADSB, CLDN16, GMPR, SERPINH1, CYFIP2, CDH1, FABP1, PDE1A, AK3, TFAP2A, TUBB6, ATP6V0D2, PVALB, UPP2, EGF, KLHL13, PEBP1, STAP1, PLAT, CLDN8, MT1H, HSPA2, LY6E, ACLY, KCNJ16, ASB9, FZD1, KCNJ1, KCNJ10, TNFAIP6, CA2, LGALS1, VAV3, SLIT2, DEGS1, MET, ALAD, SOSTDC1, MUC15, TUBB2B, PTGER3, FGF9, CTSH, NNMT, ANK2, MT1G, CALB1, ELMO1, FXYD4, PAG1, SLC2A3, CYP27B1, NINL, SCNN1G, PTPN13, SPARC, MCCC1, FAS, NPHS1, PROCR, PLAU, PNP, QPRT, COXFA4, PYGL, ECHS1, SERPINE1, L1CAM, PTPRO, PHYH, HRG, VCAN, ACAA1, SFRP1, CLDN10, GPT2, APBB1IP, SLC12A1, LDHD, BDKRB2, BMPR1B, LDHB, IDH2, NPHS2, GPC5, ALB, GPC3, TYMS, AXL, PIPOX, SCNN1B, AP1M2, SOST, AUH, NR3C2, HMGCS2, ERBB4, HADH, ATP1A1, SCN2A, ESRP1, MUC1, BLNK, SUCNR1, SH3GL2, PDHA1, CXCR4, UGT8, OXCT1, CHGB, CDH6, BST2, WNK4, ATP6V1C2, P4HB, FGF1, AGXT, G0S2, TIMP1, TUBA1A, NR0B2, ENPP3, GP2, XPNPEP2, ATP6V1B1, TFAP2B, ISG15, HS6ST2, ATP6V1G3, SPTBN2, MCM5, SHMT2, EPCAM, CLDN19, CLDN14, UQCRFS1, ATP6V0A4, MYC, FABP5, SGPP1, SLC12A3
